Paper: PMC7202638
Gene lists read by software from the paper's tables and supplementary files (Rummagene). Names were converted to human gene symbols, whatever the organism studied; row order is not kept.

Column: pone.0232585.s014.xlsx-Sheet1-Gene_symbol
Caption: 174 down-regulated for JEV, 147 up- and 247 down-regulated for WNV, see S9 and **S10**  Complete list of proteins identified by label-free MS and down-regulated during JEV or WNV infection in the presence of mosquito SGE compared to mock in the absence of SGE.Proteins are sorted according to the fold change of the JEV- (or secondly to WNV-) infected cells compared to the untreated mock.(XLSX)  Click here for additional data file
Genes (344): ABAT ABCD3 ACAT1 ACOX1 ACP2 ACSL1 ADD1 AFG3L2 AGK AK3 ALCAM ALG1 ANO6 ANPEP APP ARMC10 ASPH ATAD2 ATAD3A ATP13A1 ATP1A1 ATP5MF ATP5MG ATP5MK ATP5PB ATP6AP1 BAZ1A BAZ1B BCAT2 BCL2L13 BGN BMS1 BPHL C7 CACNA2D1 CAV1 CCDC51 CCNT1 CD109 CD151 CD59 CD81 CDC42EP3 CDC50A CDH13 CHCHD3 CHGA CHTOP CISD2 CKAP4 CLPB CLPTM1L CNTN1 CNTNAP1 COA3 COA4 COL18A1 COL1A1 COL1A2 COL3A1 COL6A1 COX4I1 COX6C COXFA4 CPD CTHRC1 CTNNA1 CTNNB1 CTSA CTSB CTSC CTSD CYB5R1 CYP51A1 DBH DBT DDX27 DDX54 DECR2 DHCR24 DHRS7 DIABLO DNASE2 DNTTIP2 DOCK1 ECE1 ECH1 ECM1 EDIL3 EMD ENDOD1 EPB41 EPHB2 EPHX1 ERGIC2 ERLIN1 ESYT2 FADS2 FAM20B FASTKD2 FECH FKBP7 FZD7 GATAD2A GBA1 GDAP1 GID8 GLG1 GNAO1 GNB1 GNG12 GNG5 GNG8 GNS GOLIM4 GPC1 GPRIN1 GPX8 GRN GSTK1 GTPBP6 H1-0 H1-10 H1-2 H6PD HACL2 HAX1 HEATR1 HEXA HEXB HIBCH HLA-A HSD17B12 HSD17B8 HSDL1 HSDL2 IARS2 IMP3 ITGA1 ITGA3 ITGB5 KDM1A LAMTOR1 LCLAT1 LDLR LETM1 LGMN LMAN1 LMF2 LNPK LPCAT2 LPCAT4 LRP1 LRRC59 LSAMP LSS LUM MACROH2A1 MACROH2A2 MAN1A1 MAN2A1 MAN2B1 MAOA MAX MBOAT7 MFAP1 MFAP4 MICOS13 MMAB MME MOGS MPV17 MRPL11 MRPL13 MRPL16 MRPL17 MRPL21 MRPL22 MRPL27 MRPL32 MRPL43 MRPL44 MRPS15 MRPS18A MRPS25 MRPS30 MSH3 MTDH MTX1 MYO1D NAT10 NCAM1 NDUFA2 NDUFA3 NDUFA5 NDUFA9 NDUFAF4 NDUFB4 NDUFB6 NDUFB9 NENF NEU1 NFS1 NNT NOC2L NOC3L NOL7 NOP10 NOP56 NOP58 NPC2 NPY NRP1 NSDHL NT5E NUP205 NUP210 NUP93 OCIAD2 OPA1 OSBPL8 OXCT1 P4HA2 PAM PARP1 PBXIP1 PCCB PCDH10 PCOLCE PCSK1N PDCD11 PDCD4 PDGFRB PGRMC1 PHB2 PLD3 PLXNB2 POGLUT1 POLR1G POLR2I POLR2L PPL PPOX PPT1 PRAF2 PRCP PRIM2 PRPF6 PRRX1 PWP1 PXDN RAB8A RALB RBBP4 RBM28 RFTN1 RHOT1 RHOT2 RIDA RIOX1 RMDN2 RNASET2 RPN2 RRBP1 RRP1 RSL24D1 SAR1B SCCPDH SCPEP1 SCRIB SDCBP SDF4 SDR39U1 SEC61A1 SEC61B SEC62 SEC63 SENP2 SGPL1 SLC25A1 SLC25A13 SLC25A22 SLC25A24 SLC25A6 SLC38A4 SLIT2 SLIT3 SLTM SMARCA1 SMU1 SNUPN SORT1 SPCS2 SPRYD4 SPTLC1 SRPRB STOM SUB1 SYNPO SYNPO2 TBK1 TBL2 TCF12 TCF4 TFAM TGOLN2 THSD7A THY1 TIMM13 TIMM8B TMCO1 TMEM165 TMEM43 TMEM70 TMPO TMTC3 TMX1 TMX3 TMX4 TOM1 TOMM20 TOMM40 TOP2B TPBG TPP1 TRIM25 TRIP12 TSEN34 TXNIP UBTF USP48 UTP4 VAPA VASN VEZF1 VKORC1L1 VPS13C VPS72 VWA8 WASF2 YME1L1 ZFR ZMYND8 ZNF512

Column: pone.0232585.s009.xlsx-Sheet1-Gene
Caption: secondly in WNV- infected cells treated or not with SGE. For complete list, see **S5 Table**  Complete list of proteins identified by label-free MS and up-regulated in the presence of mosquito SGE during JEV or WNV infection.Proteins are sorted according to the fold change in the JEV- (or secondly in WNV-) infected cells compared to untreated cells.(XLSX)  Click here for additional data file
Genes (66): ALG1 ASPH ATP13A1 ATP2A2 BAZ1B CANX CISD2 CKAP4 CLPTM1L CUL4A DDX21 ECSIT EMD EPHX1 ERGIC2 ESYT2 GNB1 GNG12 GNG8 GSTK1 H1-0 H1-2 H1-5 HP1BP3 LETM1 LMAN1 LPCAT2 LRRC59 MBOAT7 MLEC OSBPL8 PARP1 PDCD11 PES1 PGRMC1 POLR1G POR RBM28 RPN1 RPN2 SAMD9 SDR39U1 SEC61B SEC63 SLC16A3 SLC25A4 SLTM SRPRA SRPRB STT3A SUB1 TBL2 TMEM165 TMEM43 TMPO TMX1 TMX3 TOMM20 TOMM40 TOP1 TOP2A TOP2B UQCC2 USP39 VAPA YME1L1

Column: pone.0232585.s005.xlsx-Up-regulated-Gene_symbol
Caption: of JEV, the expression of 37 cellular proteins is up-regulated after 48h of infection (**S1 Table**)  Complete list of proteins identified by label-free MS and up-regulated during JEV or WNV infection.Proteins are sorted according to the fold change in the JEV- (or secondly in WNV-) infected cells compared to the Mock.(XLSX)  Click here for additional data file
Genes (64): ABCF2 ANXA1 APOL2 ARF1 ARF4 ASNS B2M BAG3 BOLA2 CCN1 CEP170 CFL2 CLIC1 CMPK2 DENR EHD4 EIF3M FBLIM1 FKBP1A FRG1 G3BP2 GLUL GSTO1 HDLBP HSPA1A HSPB1 IFIT1 IFIT3 IFIT5 IRF9 ISG15 LAMC1 LSM14B MAP3K20 NAA15 NEK7 OAS3 PACSIN2 PDLIM5 PEX19 PLIN3 PODXL PRRC2C PSMC3 PTRHD1 RPL26 SAMD9 SAMHD1 SCRN1 SEC24A SMS SPATS2 SPATS2L STAT1 SYNCRIP TAGLN TOP1 TP53RK TUBB6 UAP1 UBAP2L UBE2O YBX1 ZC3HAV1

Column: pone.0232585.s006.xlsx-Down-regulated-Gene_symbol
Caption: is up-regulated after 48h of infection (S1 Table) and that of 101 is down-regulated (**S2 Table**)  Complete list of proteins by label-free MS and down-regulated during JEV or WNV infection.Proteins are sorted according to the fold change in the JEV- (or secondly in WNV-) infected cells.(XLSX)  Click here for additional data file
Genes (161): ACP2 ADD1 ANXA4 APP ARMC10 ASF1A ATP5PB BCAS2 BCKDHA BGN BPHL BRAT1 C1orf35 CD109 CD2BP2 CD81 CDC42EP3 CDC50A CHGA CHTOP CNPY4 CNTN1 COA4 COL18A1 COL1A1 COL1A2 COL3A1 COL6A1 CTHRC1 CTNNA1 CTNNB1 CTSB CTSC CTSD CTSL DBH DECR2 DNASE2 ECE1 ECH1 EDIL3 EPHB2 ERAP2 ERP29 FADS2 FAM20B FASTKD2 FUCA2 FZD7 GAA GATAD2B GBA1 GLG1 GNG5 GNS GPC1 GPRIN1 GRN GSTK1 HARS2 HEATR1 IGF2R IRF2BP2 IRF2BPL LAMTOR5 LGALS3BP LGMN LIN7C LIPA LONP1 LRP1 LSAMP LUM MAK16 MAN1A1 MAN2A1 MAN2B1 MAOA MAX ME2 MFAP4 MICOS13 MIPEP MMAB MME MOGS MRPL17 MRPL22 MRPL37 MRPS18A MTDH NAGLU NDUFAF4 NDUFB4 NDUFB9 NENF NEU1 NOC2L NOC3L NPC2 NPY NRCAM NRP1 NT5DC2 NT5E NUBPL OAT OCIAD2 OPA1 PAM PBXIP1 PCDH10 PCOLCE PDCD4 PDGFRB PHB2 PLD3 PLXNB2 PNO1 POLR2A PPT1 PWP1 RBBP4 RIOX1 RPRD2 RRM1 RRP1 RTL1 SARS2 SCPEP1 SDF4 SDR39U1 SEC62 SFXN3 SLIT3 SNUPN SORT1 SSBP2 STOM SUMF2 SYNPO SYNPO2 TCAF1 TCF12 TCF4 TIMM8B TMEM14C TMEM263 TOR1B TPBG TRIM25 TRIP12 TTN TXNIP USP48 VASN VBP1 VPS13C WASF2 YME1L1 ZMYND8

Column: pone.0232585.s013.xlsx-Sheet1-Gene_symbol
Caption: up- and 174 down-regulated for JEV, 147 up- and 247 down-regulated for WNV, see **S9**  Complete list of proteins identified by label-free MS and up-regulated during JEV or WNV infection in the presence of mosquito SGE compared to mock in the absence of SGE.Proteins are sorted according to the fold change of the JEV- (or secondly to WNV-) infected cells compared to the untreated mock.(XLSX)  Click here for additional data file
Genes (225): ABCE1 ABHD14B ACP1 ADI1 ADSS2 AHSA1 AIMP1 AKT1 ANP32E ANXA1 ANXA3 ANXA5 AP3S1 APOL2 ARF1 ARF4 ASNS ATIC B2M BAG3 BCAT2 BLVRA CASP3 CCT6A CFL2 CHORDC1 CLIC1 CLIC4 CMPK1 CMPK2 COPS8 CPPED1 CRABP2 CRK CSRP1 CTBP2 CTPS1 CZIB DCTD DCTN3 DCTPP1 DDT DENR DHPS DNAJB1 DSTN DYNC1LI1 DYNLRB1 EEF1B2 EEF1D EEF1G EEF2 EFHD2 EHD4 EHMT2 EIF2AK2 EIF4B EIF4H EIF5A ENO1 EXOC3 FBLIM1 FHL1 FHL2 FKBP1A FLNC FRG1 FSCN1 FTO G3BP2 G6PD GAPVD1 GCLM GDI1 GDI2 GFPT1 GLRX3 GLUL GMPPA GMPPB GNPNAT1 GOT1 GSPT1 GSTO1 GYG1 HAND2 HDLBP HSPA1A HSPB1 IFIT1 IFIT3 IFIT5 IMPA1 IPO5 IPO7 IPO9 IRF9 ISG15 L3HYPDH LAP3 LGALS1 LRRC40 LSM12 MAP2 MAP3K20 MDH1 ME1 MEMO1 MIF MX1 NACA NAE1 NAMPT NANS NAP1L1 NMT1 NUDCD2 NUDT5 NUTF2 OAS3 OGFR OSGEP PACSIN2 PAFAH1B1 PAFAH1B2 PAPSS2 PARK7 PCMT1 PDCL3 PDLIM5 PDXK PEA15 PEDS1-UBE2V1 PEPD PEX19 PFAS PFDN5 PFKP PGAM1 PGD PGM1 PGM3 PGP PITHD1 PLIN3 PMM2 PPA1 PPIA PPME1 PPP1R14B PPP5C PPP6C PRDX6 PRKAR2A PRMT5 PRPS1 PRRC1 PSAT1 PSMA5 PSMA6 PSMB2 PSPH PTRHD1 RBP1 RELA RIC8A RNF213 RNPEP RPA3 RPS11 RPS14 RPS20 RTCB RWDD1 S100A6 SAMD9 SAMHD1 SCRN1 SEC23A SEC24A SEC24B SEC24D SET SGTA SH3GL1 SH3KBP1 SLC4A1AP SMS SOD1 SPATS2 SPATS2L SSBP1 STAT1 STK4 TAGLN TAGLN2 TBCA TGFB1I1 TGM2 TMEM14C TPT1 TRIP13 TUBB3 TUBB6 TUBB8 TXN TXNDC17 UAP1 UBA6 UBAP2L UBE2L6 UBE2O UBE2Z UCHL1 UCK2 UGDH UGP2 URI1 VPS26A WDR1 XPOT YAP1 YBX1 YWHAB ZYX

Column: pone.0232585.s010.xlsx-Sheet1-Gene_symbol
Caption: secondly in WNV- infected cells treated or not with SGE. For complete list, see **S6 Table**  Complete list of proteins identified by label-free MS and down-regulated in the presence of mosquito SGE during JEV and WNV infection.Proteins are sorted according to the fold change in JEV- (or secondly in WNV-) infected cells compared to untreated cells.(XLSX)  Click here for additional data file
Genes (36): BIN1 CD2BP2 COPS8 DHPS EEF2 EIF4H GNPNAT1 HARS1 LDHA LGALS1 LSM12 MANF MEMO1 MIPEP NACA NUBP1 PARK7 PEPD PNO1 PPP6C PRKAR2A REXO2 RIC8A RPL5 S100A6 SDR39U1 SEC24B SSBP1 TBCE TGM2 TMEM14C TXNIP UCK2 USP19 VBP1 WASF2
